Paper: PMC10914630
Source: Rummagene, which extracts columns of genes from supplementary tables. Genes are given as human symbols even where the study used another organism, and not in the table's order.

Column: 41380_2023_2241_MOESM3_ESM.xlsx-S21-yellow_gain_rhythmicity
Genes (309): LHPP, TIPRL, RPL30, BROX, AIF1L, ASPSCR1, RCAN1, PGAM1, GALE, COPS3, LXN, GFPT1, NCALD, SCRN2, TPI1, EHD2, GCSH, TTLL12, RPS6, CPNE6, HINT1, NRXN2, IGLL5, CTNNB1, CAVIN1, SCG2, DHX15, TSC1, GPD1L, UBA3, PPP1R12C, PSAP, RPS12, CIRBP, SUCLA2, MPP2, SIK3, EIF5A, GNB2, PENK, S100A1, SLC4A4, MXRA7, MICOS10, SNU13, ULK3, CACHD1, HSPH1, ADCY2, PSMD8, HNRNPK, TTC9, ROBO2, CPNE3, SCN2A, SLC15A2, MCCC2, ATAT1, SLC29A1, PDE2A, PREP, DIABLO, EDF1, GPR158, GGCT, LMO7, SCARB2, TIMM10, ATG9A, MYH11, RTN4, EIF3L, ARPP19, LRRC59, COA6, PFDN5, GRSF1, SLC16A7, SIRT5, ITIH5, INF2, EEF1E1, YWHAQ, TIMCC, HDDC2, HGS, PSMB4, MYDGF, JAM2, NDUFB11, TOM1, DNM2, S100A16, MAP6, RAB3B, TAOK1, NARS2, PHYHD1, GABBR1, CSNK2B, PPM1A, SEPTIN3, ALDH2, ANXA1, ECHS1, CNDP2, KLC2, NONO, SLC6A11, MANF, RILPL1, DNAJB4, NIT2, LGALSL, OPA1, SGIP1, TPM2, SLC25A20, DMAC2L, GNAO1, TMEM143, CTTN, TMEM63C, NPTX1, SND1, RIMS3, RHBDD2, CAPZA2, TOR1AIP1, NRGN, ARL8A, FBXO41, HDGFL2, TIGAR, SMARCC2, RTN1, APEH, AP1B1, LMNB2, CRABP1, GNAI2, CD59, HCN1, PTPRA, PAIP1, HNRNPH3, MPV17, PDE10A, PCP4, ERI3, CAND2, PCCB, RPS5, SCN4B, TUBB6, ACBD5, HBB, ACAD8, HMGCL, BAIAP3, UQCRC1, AACS, PRUNE2, PBDC1, PGK1, ZFYVE21, MPST, CEP170B, PDXP, NDRG4, DDX3X, SLC6A9, PFN1, ARHGAP26, SH3KBP1, PLEKHO2, GDPD1, PEX11B, RDH13, RRM2B, PPP2CB, CFAP20, PNPLA6, SYN3, PPP1R1B, PFDN4, CERT1, LANCL2, GLS2, MBLAC2, PELO, ADH5, GNB4, HNRNPD, VTA1, AKAP12, GGPS1, ITPA, ARHGAP21, METTL13, OCIAD2, MIF, CCDC91, BIN1, STRIP2, TBC1D13, CDC42, SLC12A6, ATP8A1, FAHD1, KCNA2, VPS4B, DGKB, DPP6, PRRT3, SEC11C, RIDA, SLK, DHX36, VPS39, PCYT2, OPALIN, GNB1, CPM, COQ10B, NRCAM, SRP9, MDH1, PMPCA, PGAP1, OCRL, SEC63, CALD1, B4GAT1, COL6A1, DPYSL2, PHAF1, TIMM9, ARFGEF2, EMC7, SLC24A2, UFM1, COL6A3, ELOC, AP1G1, LASP1, DLST, MPI, ASMTL, DCXR, MCCC1, ARHGAP32, NSUN2, KATNAL1, FLNA, ADSL, GAS7, VAMP1, COPS4, CACNA2D2, SPATA20, CTSB, NTM, IFIT3, STRN, SRPK2, DNAJA4, ABCD3, INPP1, HSP90AA1, CAV1, SYNCRIP, ABCB8, NUDT3, SRSF1, PCP4L1, CD55, CHCHD4, ANXA2, SMPD3, COX6B1, CA4, FABP5, PDE1B, RHOB, ISOC1, PAK1, OGDHL, PRPS2, ZC3HAV1, MDH2, C2CD2, EGFR, PPP3CA, FN1, PITPNB, PCNP, TRAPPC12, CPPED1, NDUFC2, VPS11, GRIN1, CXADR, SRSF3, ARL1, UQCRH, SORCS2, NOL3, CPLX1

Column: 41380_2023_2241_MOESM3_ESM.xlsx-S21-Unnamed_6
Genes (298): PHYHD1, OGDHL, EHD2, SYNCRIP, OPALIN, KATNAL1, TRAPPC12, RPS6, METTL13, PAK1, CALD1, VPS11, CTSB, KLC2, ANXA2, UFM1, SYN3, ANXA1, PCYT2, SPATA20, PCCB, SEC11C, MICOS10, PPM1A, ASMTL, SRSF3, GLS2, CPM, CD55, COL6A3, LHPP, ARL1, GPR158, GNB1, SIRT5, NCALD, PRRT3, CAVIN1, PRPS2, TIMCC, FABP5, CAND2, TTC9, S100A1, SGIP1, PRUNE2, HNRNPK, COX6B1, ZFYVE21, CAV1, DHX15, ARHGAP26, GAS7, ATG9A, TIPRL, PDE10A, SEPTIN3, SLC4A4, GNAO1, NRXN2, ERI3, JAM2, CPNE3, SNU13, CIRBP, ABCD3, HDGFL2, PPP2CB, MPI, CTNNB1, LASP1, NDUFB11, PTPRA, PFN1, GALE, HGS, AACS, PITPNB, ASPSCR1, TIMM10, COL6A1, PGK1, ECHS1, ELOC, NTM, RILPL1, TSC1, SCARB2, SLC25A20, ITPA, AIF1L, PBDC1, CHCHD4, DLST, LMO7, NSUN2, PPP3CA, CACHD1, ZC3HAV1, TOR1AIP1, SLC6A9, KCNA2, NONO, PGAP1, ADH5, PSMD8, RTN1, UBA3, S100A16, SLC29A1, NRGN, SLK, MPST, DHX36, VPS39, HNRNPH3, NRCAM, NARS2, CACNA2D2, NPTX1, SLC6A11, VAMP1, EEF1E1, NDUFC2, DNAJA4, TTLL12, SORCS2, HSP90AA1, CAPZA2, MPV17, GNAI2, TMEM143, ADSL, TPM2, DDX3X, COA6, COQ10B, NIT2, PSMB4, AP1B1, PDE2A, CPPED1, NDRG4, PNPLA6, HNRNPD, OPA1, HINT1, PPP1R1B, ULK3, GGCT, SUCLA2, PREP, LANCL2, PHAF1, CEP170B, C2CD2, HMGCL, GNB2, GPD1L, MXRA7, SCG2, PELO, RPS12, SLC12A6, YWHAQ, EIF3L, PMPCA, CDC42, LGALSL, LMNB2, SMARCC2, PCNP, GGPS1, ADCY2, ALDH2, BIN1, GNB4, CNDP2, SLC16A7, UQCRH, COPS3, PEX11B, DGKB, DNM2, PGAM1, SRSF1, SCN4B, ARL8A, HDDC2, PAIP1, ARHGAP32, CPLX1, EMC7, MCCC1, DPP6, ABCB8, MDH1, INF2, AKAP12, APEH, RPL30, SIK3, GDPD1, NUDT3, FBXO41, IGLL5, OCIAD2, CRABP1, MBLAC2, SRPK2, TIGAR, ARFGEF2, DMAC2L, SCN2A, TOM1, OCRL, COPS4, RIDA, MDH2, GRSF1, PSAP, HSPH1, RIMS3, SND1, NOL3, EDF1, MCCC2, MPP2, DPYSL2, RPS5, PFDN5, CCDC91, RRM2B, RHOB, SLC15A2, PDE1B, HCN1, ROBO2, HBB, PFDN4, VTA1, UQCRC1, CD59, ISOC1, ACBD5, SEC63, TIMM9, GFPT1, PDXP, PENK, PLEKHO2, SRP9, CXADR, DIABLO, PCP4L1, TMEM63C, ARHGAP21, CA4, ATP8A1, STRN, MANF, TBC1D13, BROX, RTN4, RHBDD2, BAIAP3, TAOK1, LRRC59, LXN, EGFR, ARPP19, PPP1R12C, PCP4, VPS4B, RAB3B, MYDGF, FN1, DNAJB4, FAHD1, AP1G1, IFIT3, TUBB6, CERT1, INPP1, MAP6, DCXR, SCRN2, STRIP2, B4GAT1, GCSH, CFAP20, FLNA, SLC24A2, ACAD8, RCAN1, SH3KBP1, GRIN1, SMPD3

Column: 41380_2023_2241_MOESM3_ESM.xlsx-S22-yellow_gain_rhythmicity
Genes (314): SPHKAP, EDIL3, HDLBP, MAIP1, BCAR1, SAE1, TMSB10, SCYL2, TCP11L1, CADPS, NEFH, CHORDC1, PLCL1, NUCLEOLIN, TAGLN2, RCN1, TAMM41, CCT2, PPIB, PSMA7, MOCS1, CALD1, RASGRF2, JUP, ATP5F1D, CACNG3, GLRX5, COL14A1, GNB4, ATP5ME, PRUNE1, PLEKHB1, OGA, LGALSL, TRAPPC8, ARHGAP39, IKBKG, CDH20, ITIH2, DPYSL5, MYH11, HMGA1, GDAP1, CPNE1, CAMSAP1, GRK6, MYG1, SLTM, LRRC57, SARS2, HTATSF1, CTPS2, AHNAK2, NAP1L1, COL6A3, KRT17, KRT77, RPS12, SYT2, HNRNPC, FYN, MYL6, MTIF2, NCDN, MYDGF, PAK3, FAAH, DNAJA4, ARFGEF3, RANBP1, TMEM106B, INF2, CNN1, SERPINB9, RTN4IP1, MCCC1, NRCAM, CALB2, GIMAP4, PTMA, MATR3, CCDC124, TRAP1, COL6A1, PDLIM7, CRABP1, CRIP1, HINT1, GMFB, FLG2, ALDH4A1, CD38, CPLX1, AHCYL1, RPL30, TPM1, CNTN1, SPTAN1, AGTPBP1, BDH2, GDAP1L1, SEC31A, ITIH5, SHANK1, FKBP8, TBC1D17, HECTD3, CNTN4, SCP2, IDI1, EDF1, TAGLN3, HDAC11, GSTK1, DLAT, DNAJC11, LMNB2, RBM8A, ACTN4, RPS6KA2, MYO6, RAB3B, VIM, GPRASP2, SYNJ2BP, VPS13C, TTBK1, TBC1D1, AP3M1, MPP7, SNRPD1, RPL22, LCMT1, TOMM20, USP14, FAM3C, IQGAP1, SNRNP200, SETD7, CNP, PRELP, CLTA, MT3, HMGCS1, PLEC, LONRF2, KCTD8, UBE2M, ATP5IF1, CNRIP1, ACACA, HPCA, APOOL, MANF, PEX5L, ARRB1, SOD1, WASF3, SLIRP, CAVIN1, CAV1, KRT78, PFKM, LAMC1, CSDE1, SAMD14, PODXL2, DOCK9, OGN, BSDC1, EHD2, PDE12, GABRA1, GNAI1, MYO1C, ACOT7, VPS16, GUCY1A2, PTPRG, STUB1, EIF2AK2, CEP170B, PTPRT, FLNA, TSN, ALDH18A1, CALCOCO1, HAPLN2, MTCH1, ACBD7, FTH1, ABCB1, TLN1, TBC1D9B, GCSH, SNU13, PTGES3, TRIM36, GPD1L, TTR, HDHD3, COMT, PTGR1, PPFIA4, ABCA2, APOE, ACSL1, DLGAP1, L1CAM, TPM2, UBR7, PPP2R5B, RMDN2, MGLL, LTAP1, TMX3, ACP1, TBC1D13, MFGE8, DCN, NUTF2, NMT1, CALM3, BASP1, PNPT1, AP2B1, CHCHD7, UNC45A, PANK2, NDUFV3, COL1A2, COX7A2L, TMEM205, UBE4B, GNAL, XRN2, LAMB2, MFN2, TECPR1, ASMTL, STRN4, NIT2, CGNL1, TUBA4A, NHERF2, SLC14A1, RTCA, SPTBN1, BGN, MTHFD1L, TPM4, VPS33B, ALYREF, CPNE2, CDK5RAP3, LUM, SYNRG, ELOB, ARPP19, STK39, RPL8, LRPAP1, CST3, SLC25A13, C2CD5, TIMM13, NENF, PPME1, LGALS3, JAK1, EEFSEC, BPHL, SF3A1, ITM2B, RANBP2, ATP5MJ, MBOAT7, ATP5PD, COL1A1, LMTK3, COL18A1, ARAP2, VCL, COL6A2, UQCRH, ATP5MG, TXNDC17, EFHD1, PC, NIT1, CNTNAP1, SLC25A24, NID1, VGF, SNTB2, FLII, NUDT9, ELMO1, DES, FDX2, ASPNAT, COL12A1, ZMPSTE24, ALDH2, GRID1, FBN1, MVD, RTN3, ABCD3, COX6C, UFC1, SH3GLB1, CBX3, NUCKS1

Column: 41380_2023_2241_MOESM3_ESM.xlsx-S22-Unnamed_6
Genes (298): PEX5L, GIMAP4, MFGE8, SETD7, UNC45A, ALDH18A1, SNTB2, OGN, CAMSAP1, CDK5RAP3, HMGA1, MGLL, SNU13, ATP5MJ, CPNE1, DNAJC11, GPRASP2, LAMB2, ALDH4A1, CDH20, CLTA, VPS16, TLN1, NCDN, LGALSL, GABRA1, CD38, TAGLN2, TPM2, C2CD5, XRN2, HINT1, SAMD14, GNAI1, BGN, WASF3, COX6C, HECTD3, NUTF2, HAPLN2, ABCA2, GCSH, CRABP1, SHANK1, SOD1, SERPINB9, CPNE2, IDI1, COL12A1, SPTAN1, PANK2, CAVIN1, JUP, FKBP8, CST3, LTAP1, SLC25A13, BSDC1, MTHFD1L, KRT77, CCDC124, SF3A1, NIT2, SPTBN1, SNRNP200, ATP5F1D, BDH2, ELOB, TMEM205, TRAP1, CALM3, AP2B1, TBC1D13, SEC31A, GDAP1, NMT1, CEP170B, ACSL1, RASGRF2, ARHGAP39, ACP1, COL1A1, NRCAM, PTGES3, ACBD7, MFN2, GRK6, CGNL1, SYNJ2BP, ITIH2, INF2, MANF, PPFIA4, TCP11L1, FYN, NDUFV3, PDE12, FLG2, PNPT1, TAGLN3, AHNAK2, PODXL2, SLTM, SLC14A1, FDX2, FAAH, ARPP19, GNB4, GLRX5, ASPNAT, NUDT9, DES, MOCS1, MYO6, ASMTL, UBE2M, APOE, CNTN4, MYO1C, LUM, TECPR1, LMTK3, NID1, LMNB2, AHCYL1, COL1A2, BCAR1, ACOT7, ARAP2, EDF1, PTGR1, KRT78, TPM4, TPM1, VGF, EIF2AK2, CALD1, VCL, HDAC11, UBE4B, ABCB1, NHERF2, IKBKG, PTPRG, BPHL, TOMM20, COL6A3, TXNDC17, PLEC, GSTK1, STUB1, CCT2, LRPAP1, HNRNPC, DCN, PRUNE1, VPS13C, NAP1L1, GDAP1L1, STRN4, RPS12, DLAT, HTATSF1, GUCY1A2, RAB3B, TUBA4A, ATP5MG, ITM2B, RMDN2, MAIP1, USP14, ALDH2, NENF, TMEM106B, LAMC1, COL14A1, TRAPPC8, PRELP, SNRPD1, GMFB, COMT, ATP5PD, TRIM36, MPP7, RANBP2, RPL8, PPME1, VIM, MCCC1, EDIL3, ARFGEF3, DOCK9, RTN3, JAK1, COL6A1, PPIB, RCN1, LONRF2, PC, FBN1, MYG1, RTN4IP1, PTMA, PLEKHB1, FAM3C, BASP1, ABCD3, FTH1, RPL30, SH3GLB1, COX7A2L, RPL22, PPP2R5B, IQGAP1, TTR, TIMM13, PDLIM7, TMX3, UQCRH, CPLX1, RTCA, PLCL1, KRT17, DPYSL5, CAV1, GRID1, TSN, CNTN1, AGTPBP1, HDLBP, MYL6, MYDGF, NUCKS1, L1CAM, HMGCS1, TBC1D17, CADPS, DNAJA4, MVD, CNN1, CSDE1, GNAL, CHCHD7, TBC1D1, CBX3, SCYL2, AP3M1, CTPS2, OGA, HDHD3, LRRC57, NEFH, MTCH1, SLIRP, PAK3, HPCA, TAMM41, CALCOCO1, VPS33B, PFKM, EFHD1, CNTNAP1, LGALS3, ARRB1, ATP5ME, TMSB10, PSMA7, MT3, RPS6KA2, LCMT1, APOOL, SYT2, MATR3, KCTD8, RBM8A, ZMPSTE24, CACNG3, SCP2, NUCLEOLIN, UFC1, CRIP1, CNRIP1, EHD2, CNP, DLGAP1, RANBP1, ELMO1, NIT1, COL6A2, SPHKAP, COL18A1, GPD1L, STK39, MTIF2, PTPRT, FLNA, TTBK1, SAE1

Column: 41380_2023_2241_MOESM3_ESM.xlsx-S23-yellow_gain_rhythmicity
Genes (398): TWF1, NPC1, PITHD1, TARS3, DHRS11, SLC4A4, TIMP2, WASHC2A, SFT2D2, TPM2, LAP3, SORCS2, ACP1, KRT80, GRPEL1, L1CAM, PLPP3, GNAI2, DOCK4, UFD1, VGF, KHDRBS1, CALB2, GRHPR, PGLS, CAST, RPL12, TRNT1, CPNE4, FAS, SLC1A4, TENM3, GNAI1, ANO10, SLC6A1, ITGB8, DPP10, HDHD2, DMTN, ATP13A1, DDOST, PLXDC2, EFR3A, FAM234B, VKORC1L1, FYN, WASF2, PPP1R7, DIRAS1, LNPEP, ADISSP, PLCXD3, NEFL, NEFM, TAGLN2, DDX5, HSPA13, SEPTIN10, CAPS, CHL1, HIBCH, CDIPT, SCG5, HAPLN2, ATP6V0A1, C2CD5, HACD3, GBA2, TUBB, S100B, SCG2, IMPA1, JAM3, SVIP, CISD2, PAK2, GARS1, PTGDS, PRKCA, GSR, SYT17, PPM1L, PRDX2, PDYN, RAP2B, TMOD1, ROCK2, ALDOC, MATR3, NTRK3, LRRC8A, THSD7A, UGP2, CAB39, ERI3, LMAN2, PCDHGC3, TRAPPC6B, OLA1, SNX24, CAPZB, GPD1L, SGCE, SYT3, GABBR2, PAFAH1B2, RALGAPA1, HARS1, NAXE, WDR45, ARPP19, METTL13, PTPN11, GNA11, BCAN, DYNLT3, MAOA, NDRG3, DUT, RGS19, LTA4H, PCSK1N, SERPINA1, LUZP1, EHBP1, APEH, ARVCF, CDC42EP4, FGA, NDRG4, ALDH2, CRELD1, EEA1, GNG12, APMAP, SLC17A7, THOP1, SLC24A2, SERPINA3, NBAS, TUBB2B, NRGN, CALD1, INA, BRAF, LGI1, ADAM11, PREX2, CD38, MAPK1, RAB3B, MAP1A, DCUN1D5, ABCF2, SEC24B, MPST, HMGN4, SARS1, FAAH, DMXL1, TRAPPC5, SCAMP5, SLC18A3, ALCAM, ILF3, RHEB, TBCA, SYP, ASNS, SLC6A11, PPP1R1B, NTRK2, MCCC1, GNAZ, TAGLN, SLC7A11, AHCY, ARRB1, HINT2, SPR, GNAO1, PGRMC1, GHDC, TLN1, HNRNPUL2, PFDN5, PAICS, VAT1L, STK11, NPTX1, ISOC1, TMED2, MCTS1, TPPP3, BAG3, BAIAP3, SH3GL1, NF1, CD200, GABRG2, PCYOX1, PI4KA, CDK5, ZW10, MTPN, GABBR1, MPP2, IGSF1, NAXD, NPEPPS, PTMS, USP46, NIF3L1, TARS1, ACADM, ABCE1, TMEM63B, PRNP, VLDLR, SEPTIN4, KCNMA1, ETFB, SLC12A5, ACAA1, CDS2, ACYP2, TM7SF2, SLC44A2, CRYL1, TMX1, UBE2L3, IQGAP1, ARHGDIA, ARMH3, MECP2, SYNM, AMPD2, ATP8A1, LIN7A, FUBP1, CTTN, RNPEP, MPP7, PDE1B, ATP6AP1, AK3, SHISA4, INF2, NSFL1C, TALDO1, FGB, DCTN3, FN3KRP, GNG3, CLIP1, SLC43A3, STXBP3, PLCG1, S100A6, NDRG2, EHHADH, TUBB4B, SLC29A1, SLC15A2, CPNE2, MOCS1, HACL2, ALDH6A1, CALU, A2M, C17orf75, KCND2, DNAJA1, PRKAG1, TOM1L2, PLCL1, RP2, VAMP7, CPNE6, NUDC, PKM, MLEC, NIPSNAP1, IFIT1, SCN4B, UBE2O, M6PR, BSG, ENTPD2, NKIRAS1, TRAPPC10, TMEM43, TKT, ARF5, CRYZ, GRK2, TUBB3, PYM1, DCPH1, SLC1A3, JAM2, DPP3, NUDT12, SLC32A1, FAHD1, PDE4B, SLC6A9, GPD1, SCRN1, ENO2, CDV3, TPP1, ABCD3, PSMB6, MT3, PENK, MGRN1, ENO1, MSN, ATP2A2, BPHL, SCLY, RRBP1, C1QB, TIGAR, ANXA3, TFG, SEZ6L2, ATP1B2, PDAP1, MMUT, EIF2AK2, IRGQ, SLC13A5, PSME2, DPYSL5, BPNT1, EEFSEC, SCN3B, TCEAL3, MRAS, TRAP1, SH3BGRL3, NME1, CLCN3, NME2, GNPDA1, DBI, GNPDA2, APLP1, KRT5, TMX3, ATP9A, GRIA3, PLXNB2, PCDH17, CARMIL2, ACSS1, PFDN1, PPA1, TACC1, MOAP1, AIMP1, HEBP2, PGM3, POMGNT2, TF, KRT14, NECAB1, CFL2, GFOD1, CDH13, GNG2, LMF2, TPPP, ATP8A2, AHNAK2, ELAVL3, RAD23B, FGG, TMX2, CHGB, MAPRE1, AKR1B1, GSS, UCHL1, ECHDC1, PTN, TUBB2A, XPNPEP1, PI16, RINT1, CD151, EZR, NPTXR, CAMK2B, HM13, PPP3CA

Column: 41380_2023_2241_MOESM3_ESM.xlsx-S23-Unnamed_6
Genes (386): FAM234B, DPP3, ACSS1, CDK5, BRAF, GNG2, NIPSNAP1, S100B, PRKAG1, MMUT, AKR1B1, SLC6A1, VAT1L, VKORC1L1, TMED2, GHDC, SGCE, MECP2, HEBP2, ABCF2, EFR3A, SLC6A9, NEFM, NRGN, NTRK2, ATP6AP1, DBI, TUBB2A, NDRG3, PAFAH1B2, ACP1, HM13, L1CAM, A2M, PLCG1, GNA11, TRAPPC10, PPM1L, CDH13, TMEM63B, VLDLR, GBA2, PTMS, UCHL1, DPP10, C2CD5, AIMP1, DDOST, SNX24, OLA1, SLC18A3, RALGAPA1, RAD23B, TAGLN, TF, IFIT1, PITHD1, SLC44A2, SERPINA3, PGRMC1, SCLY, MATR3, GNAI1, POMGNT2, NSFL1C, TLN1, ATP1B2, SPR, HARS1, CAPS, ARVCF, TARS1, TMOD1, CLCN3, KHDRBS1, BPHL, TPP1, TFG, PLPP3, SLC7A11, S100A6, CFL2, PTPN11, PDE1B, SH3BGRL3, HACL2, CAMK2B, SEZ6L2, ROCK2, UBE2L3, CDS2, DIRAS1, MLEC, RAB3B, ARRB1, ECHDC1, LUZP1, MPST, CISD2, ARF5, SCRN1, CALD1, CDC42EP4, RRBP1, TBCA, SYP, CD200, TM7SF2, TRNT1, EEA1, ATP8A2, ATP9A, ABCE1, PENK, THOP1, CHGB, SLC43A3, INF2, GRIA3, GSR, EIF2AK2, FGB, ENTPD2, PGM3, PAICS, PPA1, BAIAP3, GABBR2, CRYZ, NF1, LGI1, BSG, VGF, CALU, SLC1A4, HNRNPUL2, GNAZ, GNPDA1, PREX2, ANO10, SORCS2, LAP3, DOCK4, NPTXR, CDIPT, RNPEP, RP2, ETFB, NECAB1, SCAMP5, GNAO1, HDHD2, PTGDS, CHL1, PPP1R1B, ERI3, AMPD2, IGSF1, SLC4A4, STK11, GRPEL1, PI4KA, CRYL1, DCPH1, CD151, ELAVL3, FGG, ARHGDIA, LMF2, SEPTIN4, MCCC1, MAP1A, AK3, ILF3, BCAN, SEPTIN10, SLC12A5, ACAA1, HMGN4, GPD1, SLC13A5, SYNM, CAB39, FAS, ANXA3, FYN, FGA, KRT5, SLC6A11, NPTX1, AHCY, PRNP, SFT2D2, RPL12, TKT, TMX1, APLP1, ALDH6A1, DDX5, ASNS, EZR, SYT17, METTL13, PFDN5, AHNAK2, VAMP7, TUBB4B, NEFL, BPNT1, PYM1, NKIRAS1, SARS1, FN3KRP, ZW10, UGP2, PLCXD3, UBE2O, SERPINA1, PI16, SYT3, CAPZB, CARMIL2, GRHPR, PAK2, IQGAP1, ENO2, NAXE, PRKCA, RHEB, SEC24B, GPD1L, CD38, ALDH2, ATP13A1, STXBP3, THSD7A, ABCD3, XPNPEP1, NPEPPS, NPC1, EHBP1, GNPDA2, PCDH17, SLC17A7, NME2, TIGAR, MTPN, MAOA, KCNMA1, SLC15A2, MOCS1, DCUN1D5, TALDO1, GNG3, MT3, LRRC8A, PTN, DUT, SCN4B, LNPEP, ATP6V0A1, LIN7A, PPP3CA, MAPK1, GARS1, CPNE4, PCDHGC3, INA, GNAI2, MSN, DMXL1, M6PR, TIMP2, WDR45, PSMB6, HIBCH, PPP1R7, CPNE2, LTA4H, PFDN1, HINT2, ENO1, FAHD1, IMPA1, TACC1, PDYN, PDAP1, CAST, KCND2, GNG12, JAM2, SLC32A1, TOM1L2, BAG3, IRGQ, HAPLN2, GABRG2, HACD3, DMTN, SLC1A3, TWF1, WASF2, MGRN1, NUDC, GFOD1, MAPRE1, NDRG2, TPM2, RINT1, MPP2, NAXD, SVIP, USP46, CLIP1, PCYOX1, ARPP19, WASHC2A, DCTN3, TUBB3, KRT80, PLCL1, TPPP, NBAS, CRELD1, ATP2A2, DYNLT3, GRK2, SCN3B, MRAS, TPPP3, TENM3, ACADM, PRDX2, ADISSP, NME1, RGS19, EHHADH, TARS3, TMX3, ACYP2, SLC24A2, TCEAL3, TRAPPC6B, TMX2, FAAH, DPYSL5, TRAPPC5, ALCAM, APMAP, LMAN2, TUBB2B, NDRG4, DNAJA1, GSS, HSPA13, C17orf75, TRAP1, FUBP1, CDV3, ARMH3, PLXNB2, TAGLN2, SLC29A1, NIF3L1, PGLS, NUDT12, SCG2, MPP7, PCSK1N, KRT14, UFD1, TMEM43, PLXDC2, ADAM11, ISOC1, JAM3, ATP8A1, PKM, NTRK3, APEH, RAP2B, ALDOC, PDE4B, SHISA4, SH3GL1, ITGB8

Column: 41380_2023_2241_MOESM3_ESM.xlsx-S24-gene_symbol
Genes (296): GSTM3, BLVRB, USO1, DYNC1LI2, PCDH7, RPN2, LMAN2, MARK4, NRXN1, SPRY2, M6PR, FGG, TTYH1, MAG, GGPS1, HMGN4, ADAM10, HSPA4L, S100A1, PDE1C, MFN1, LYN, MARK1, SHTN1, GNAZ, TGM3, SLC7A14, SAR1A, NOVA1, CPLX1, ADGRL3, NCLN, MCTP1, ANXA6, PHKB, PEX11B, ANXA1, TSN, CHID1, WDR41, PTPRZ1, HDGF, NAP1L1, NSF, FAS, MECP2, YWHAG, PLP1, SLK, RPL27, HSPE1, ERC1, SYT1, ATP6V0D1, QKI, GRID1, LYPLA2, STK38L, VAT1L, SNX2, GPM6A, SYT13, HPCA, CAPS, RCN2, EPN2, ACOT8, GJA1, GNG5, PTPN9, GABBR1, FKBP2, ERGIC3, SFN, HNRNPDL, HNRNPU, TNPO3, COA6, PLXNA2, LMNA, ATP6AP1, AGPS, VGF, ACE, KRT222, CHP1, CCNY, KCNB1, S100B, GRM7, RHOG, TPM2, PVR, RPS27A, SIAE, IQGAP1, ATG3, HSPG2, ABI2, ABHD14B, TGFBRAP1, STRN4, FGA, TRAPPC2L, ATG9A, KRT9, PTPRN2, KRT2, SPCS2, LSS, TBK1, PCSK1, VPS33A, GPM6B, MOG, ZMPSTE24, KIF5C, LAMB2, PRKCD, SLC24A2, SPCS3, VAMP1, RAB31, NCEH1, MTSS2, EIF2S2, CRYZ, SRGAP2, MRPS27, HERC1, TMX4, ASPHD1, PHPT1, ARHGEF11, TRPV2, CCDC92, FN1, DAAM2, TIAM1, RPS14, BECN1, IDH3A, CYP46A1, VPS13C, TPD52L2, ZYX, BPHL, RUSF1, CHMP1A, PLEKHB1, HMOX2, MOBP, DDI2, TBC1D24, APLP2, UBA5, HAPLN2, AP3M2, ADD1, STXBP1, CHCHD7, PCDHAC2, TGOLN2, SIRT2, SLC1A4, FAT3, KRT78, GMFB, UBA3, R3HDM2, HIP1, CD200, FGB, PLCL1, CALU, RPL13A, USP24, FAM131B, ICAM5, ECPAS, CNR1, LINGO1, SEL1L, LGI1, PGBD5, WDR26, EPHB2, NME3, TWF1, ARHGAP35, PSIP1, CDS2, MIA3, F3, ATP2A2, DYNLL2, C2CD4C, PODXL, DDX6, PDE12, CAMK1D, CD9, DAGLB, FTH1, CAPZA1, SLC13A5, EPM2AIP1, FARSA, SLC3A2, RAB13, HABP4, SMCR8, OSBPL6, TMED2, PLPBP, OLA1, UBE2N, CARMIL1, DNAJC13, VPS51, ABCF2, CPLX2, HMGN2, DPP10, NONO, HP1BP3, RUVBL2, DYNC1LI1, RAB23, APOB, WDR81, PSME2, BASP1, ABHD16A, ANXA3, SLC9A1, SPR, TMEM245, NTNG2, FAM177A1, SPHK2, GRM2, DDX5, NGEF, FAM3C, TSC22D1, DYNC1I1, EIF2AK2, ENPP4, STX1B, CLIP2, EPN1, SCN3B, TRAPPC14, NSDHL, SLC30A3, PRKCB, SCAI, TTC9B, HACD3, CHMP2A, PPIB, LCMT1, ITFG1, ACAD9, LRRC47, CRACDL, PLPP3, LMF2, CLYBL, SEPTIN11, PGM2, PI4K2A, TMX3, EHD2, ATL2, PTN, ARHGEF18, LRP1, ARHGAP39, TBCA, TRAP1, DDAH2, CRYAB, SUGT1, STAM2, KRT1, D2HGDH, RAB24, HNMT, OGFRL1, GIT1, SCP2, PPP1CA, APEX1, CERS6

Column: 41380_2023_2241_MOESM3_ESM.xlsx-S24-ensembl_gene_id
Genes (284): SHTN1, CRYAB, TMX4, ATG3, BASP1, HNRNPDL, TPM2, FKBP2, HMGN2, HERC1, HNRNPU, VAT1L, ATP6AP1, SLC30A3, CNR1, GRID1, UBA3, MIA3, PHPT1, MAG, UBA5, SLK, RPL13A, COA6, CHMP1A, PGBD5, LCMT1, LMAN2, CHP1, SLC3A2, HACD3, TGFBRAP1, STX1B, NONO, EPM2AIP1, RAB13, TMX3, GNG5, GNAZ, TPD52L2, RPS27A, ADD1, TGOLN2, RUVBL2, SIAE, STK38L, PHKB, RAB24, EPN2, SRGAP2, FAM131B, HNMT, PLP1, LRRC47, ACAD9, SLC13A5, PTPRZ1, TRAPPC14, OLA1, ARHGEF11, HSPE1, LRP1, PLEKHB1, TNPO3, KRT222, CPLX2, PGM2, SFN, FAM177A1, SAR1A, APLP2, DDX5, HIP1, GJA1, CHMP2A, LSS, HMGN4, PLPBP, DYNC1LI2, CDS2, FAM3C, PSIP1, RAB31, NSDHL, PODXL, ITFG1, WDR41, CYP46A1, EHD2, TTC9B, PRKCD, D2HGDH, STXBP1, SLC24A2, CAPS, GPM6A, S100A1, ICAM5, ANXA6, CARMIL1, SPHK2, SYT13, ANXA1, DYNLL2, EPN1, HP1BP3, FAT3, SCP2, FGA, TRAP1, DYNC1I1, MOBP, WDR26, PLPP3, RCN2, GMFB, CLIP2, MFN1, PCDHAC2, PI4K2A, NGEF, DNAJC13, ZMPSTE24, VGF, APEX1, ABHD14B, CERS6, TBCA, NAP1L1, DYNC1LI1, TBC1D24, ENPP4, PTN, NCEH1, CRYZ, LMNA, MARK1, CD9, ADGRL3, APOB, NTNG2, DPP10, PTPN9, DDX6, QKI, SYT1, CALU, FAS, ATG9A, RAB23, KRT1, F3, YWHAG, KRT78, DAGLB, ATP6V0D1, TSN, LINGO1, CLYBL, TMEM245, NCLN, SLC1A4, ARHGEF18, SNX2, LGI1, ARHGAP39, SPCS3, TBK1, ASPHD1, DDI2, VAMP1, CCNY, VPS33A, RHOG, GSTM3, LMF2, CPLX1, DAAM2, PLCL1, CRACDL, GRM7, SEL1L, SLC9A1, UBE2N, RPL27, TIAM1, ECPAS, BLVRB, RUSF1, VPS13C, AP3M2, PDE1C, ACE, RPN2, SCN3B, STAM2, PVR, IQGAP1, KRT9, MCTP1, PDE12, PRKCB, FTH1, PCDH7, ABCF2, PEX11B, HPCA, HABP4, OGFRL1, TRPV2, SPR, PPIB, MARK4, ARHGAP35, ACOT8, TSC22D1, ADAM10, CHCHD7, KRT2, ERGIC3, PTPRN2, ANXA3, SPRY2, AGPS, GPM6B, ATP2A2, FGG, LYPLA2, VPS51, FARSA, GIT1, KIF5C, TGM3, SUGT1, LAMB2, ERC1, GRM2, LYN, SCAI, KCNB1, CAMK1D, PLXNA2, ABI2, EPHB2, SEPTIN11, TMED2, USO1, USP24, TRAPPC2L, SPCS2, EIF2S2, HDGF, HSPG2, PPP1CA, C2CD4C, CD200, CHID1, FGB, NME3, C11orf58, S100B, FN1, MTSS2, GGPS1, M6PR, IDH3A, MRPS27, NOVA1, BECN1, OSBPL6, ATL2, RPS14, NRXN1, PCSK1, CAPZA1, BPHL, TWF1, HSPA4L, MECP2, STRN4, HAPLN2, R3HDM2, EIF2AK2, SLC7A14
